Paper: PMC10648943
Source: Rummagene, which extracts columns of genes from supplementary tables. Genes are given as human symbols even where the study used another organism, and not in the table's order.

Column: ijms-24-15814.nxml--Genes
Caption: used for the amplification of CCL17, CCL22, TSLP, and IL-31 mRNAs with gene-specific primers (**Table 1**)  List of RT-qPCR primer pairsCCL17ReverseCCL22TSLPIL-31GAPDH
Genes (5): CCL17, CCL22, GAPDH, IL31, TSLP
